Source: Rummagene, which extracts columns of genes from supplementary tables. Genes are given as human symbols even where the study used another organism, and not in the table's order.

Genes (211): AACS AADAT ABAT ACAA1 ACAA2 ACACA ACACB ACAD8 ACADM ACADS ACADSB ACAT1 ACAT2 ACO1 ACOT12 ACOX1 ACOX3 ACSF3 ACSM2A ACSM2B ACSM3 ACSM5 ACY1 ACYP2 ADH1A ADH1C ADH4 ADH6 ADSL ADSS1 ADSS2 AGL AGXT AGXT2 AK3 AK4 AKR1A1 AKR1B1 ALAD ALAS1 ALDH18A1 ALDH1B1 ALDH2 ALDH3A2 ALDH4A1 ALDH5A1 ALDH6A1 ALDH7A1 ALDH9A1 ALDOA ALDOB ALDOC ALPL AMT AOX1 ARG1 ASL ASNS ASPA ASPDH ASRGL1 ASS1 AUH BCAT1 BCKDHA BCKDHB BDH1 BDH2 BPGM CAD CAT CBS CNDP1 CNDP2 COQ6 CPS1 CRPPA CRYL1 CSAD CTH DBT DCXR DHDH DHODH DHRS3 DPYD DPYS ECHS1 EHHADH ENO3 ENPP1 EPRS1 ESD FBP1 FGGY FLAD1 FOLH1 G6PC2 GALM GAPDH GBA3 GCH1 GCLC GCSH GFPT1 GGCX GGH GLDC GLS GLS2 GLYCTK GOT1 GOT2 GPHN GPT GPT2 GRHPR GYG1 GYG2 GYS2 HAAO HADH HADHA HADHB HAGH HAO1 HAO2 HIBADH HMGCL HMGCS2 HOGA1 HP HPD HSD17B10 HSD17B6 HYI ID1 IDH2 IDNK IDO2 IVD KMO KYNU LDHD LIAS MAT1A MCCC1 MCCC2 MCEE ME2 MLYCD MMAB MMUT MTHFD1 MTHFD1L MTR NADK2 NAPRT NIT2 NME1 NME1-NME2 NME2 NME7 OGDHL OTC PAH PANK1 PC PCCA PCCB PCK1 PCK2 PGK1 PGM1 PGM2L1 PHGDH PHOSPHO2 PKM PSAT1 PYCR1 PYCR2 PYGB PYGL PYGM RDH12 RGN RPIA SDHA SDS SDSL SHMT1 SHMT2 SI SMOX SORD SUCLG2 TDO2 TKFC TKT TPK1 TREH UGP2 UGT1A6 UGT1A8 UGT2B10 UGT2B11 UGT2B17 UGT2B28 UGT2B4 UGT2B7 UPB1
Column: Supplementary_Data3.xlsx-Sheet1-Table_SIV_Carbohydrate_metabolism-associated_pathway_of_differentially_expressed_genes_involved_in_hepatocellular_carcinoma

Genes (200): AACS AADAT ABAT ACAA1 ACAA2 ACACA ACACB ACAD8 ACADM ACADS ACADSB ACAT1 ACAT2 ACO1 ACOT12 ACOX1 ACOX3 ACSF3 ACSM2A ACSM2B ACSM3 ACSM5 ACY1 ACYP2 ADH1A ADH1C ADH4 ADH6 ADSL ADSS1 ADSS2 AGL AGXT AGXT2 AK3 AK4 AKR1A1 AKR1B1 ALAD ALAS1 ALDH18A1 ALDH1B1 ALDH2 ALDH3A2 ALDH4A1 ALDH5A1 ALDH6A1 ALDH7A1 ALDH9A1 ALDOA ALDOB ALDOC ALPL AMT AOX1 ARG1 ASL ASNS ASPA ASPDH ASRGL1 ASS1 AUH BCAT1 BCKDHA BCKDHB BDH1 BDH2 BPGM CAD CAT CNDP1 CNDP2 CPS1 CRYL1 CSAD CTH DBT DCXR DHDH DHODH DHRS3 DPYD DPYS ECHS1 EHHADH ENO3 ENPP1 EPRS1 ESD FBP1 FLAD1 FOLH1 G6PC2 GALM GAPDH GCH1 GCLC GCSH GFPT1 GGH GLDC GLS GLS2 GLYCTK GOT1 GOT2 GPHN GPT GPT2 GRHPR GYG1 GYG2 GYS2 HAAO HADH HADHA HADHB HAGH HAO1 HAO2 HIBADH HMGCL HMGCS2 HOGA1 HPD HSD17B10 HSD17B6 HYI IDH2 IDNK IDO2 IVD KMO KYNU LDHD LIAS MAT1A MCCC1 MCCC2 MCEE ME2 MLYCD MMAB MMUT MTHFD1 MTHFD1L MTR NADK2 NAPRT NIT2 NME1 NME1-NME2 NME7 OGDHL OTC PAH PANK1 PC PCCA PCCB PCK1 PCK2 PGK1 PGM1 PGM2L1 PHGDH PHOSPHO2 PKM PSAT1 PYCR1 PYCR2 PYGB PYGL PYGM RDH12 RGN RPIA SDHA SDS SDSL SHMT1 SHMT2 SORD SUCLG2 TDO2 TKFC TKT TPK1 TREH UGP2 UGT1A6 UGT1A8 UGT2B10 UGT2B11 UGT2B17 UGT2B28 UGT2B4 UGT2B7 UPB1
Column: Supplementary_Data3.xlsx-Sheet1-Unnamed_15

Paper: PMC10831403
